Paper: PMC11810996
Source: Rummagene, which extracts columns of genes from supplementary tables. Genes are given as human symbols even where the study used another organism, and not in the table's order.

Column: 41598_2025_Article_88464.nxml-Table_4-Gene; 41598_2025_Article_88464.nxml-Table_5-Gene; 41598_2025_Article_88464.nxml-Table_7-Gene
Genes (5): AHR, AHRR, ARNT, CYP1A1, GSTP1

Column: 41598_2025_Article_88464.nxml-Table_6-Gene
Genes (7): AHR, AHRR, ARNT, CD4, CYP1A1, GSTP1, SLC25A5
